Paper: PMC12853695
Source: Rummagene, which extracts columns of genes from supplementary tables. Genes are given as human symbols even where the study used another organism, and not in the table's order.

Column: 40001_2025_Article_3831.nxml-Table_2-Fusion_Partner_Gene
Genes (19): BMP1 CD74 CDH1 CEBPD CRISPLD2 CYBC1 DDHD2 DLGAP2 FGFR1 IDO2 NPTN RAD50 SDC4 SHISA9 SLC3A2 TTC28 VAMP2 WRN ZNF703
